Paper: PMC11141617
Source: Rummagene, which extracts columns of genes from supplementary tables. Genes are given as human symbols even where the study used another organism, and not in the table's order.

Column: sciadv.adk9681_sm.pdf-7-Unnamed_0
Genes (24): CPT1A ABCG5 SULT2A1 ACOX1 LDLR CETP PLTP SREBF1 APOC2 VLDLR CYP7A1 PON1 NR1I2 C3 CRYAA ABCB4 ABCG8 APOE APOA1 SLC27A5 ABCC2 NR0B2 LIPC SLC7A9
